Source: Rummagene, which extracts columns of genes from supplementary tables. Genes are given as human symbols even where the study used another organism, and not in the table's order.

Genes (6): CDK2 MAPK3 MTOR NTRK1 PIK3CA TNF
Column: medi-104-e43585.nxml-Table_2-Gene

Paper: PMC12324049
